Paper: PMC12905987 (part 2 of 2)
Source: Rummagene, which extracts columns of genes from supplementary tables. Genes are given as human symbols even where the study used another organism, and not in the table's order.

Column: BVTH_VTH-2025-000409-mmc2.xls-TC_Vs_non_TC_degs-Unnamed_0
Genes (725): AASDH, ABCA2, ABCD2, ABRAXAS2, ACOT13, ACP1, ACSL1, ACTN1, ACTR6, ACVR2A, ADAM19, ADAM9, ADGRG3, ADGRG5, ADM, AFG2A, AFG3L2, AGFG1, AGPAT2, AGTRAP, AKAP7, ALMS1, ALOX5, ALOX5AP, ALPG, ALPL, ANKH, ANKRD13C, ANKRD34B, ANKRD36, ANKRD36C, ANXA11, ANXA3, AP5B1, APBB1IP, APMAP, APOBEC3H, AQP9, ARHGEF11, ARHGEF3, ARID3A, ARID5A, ARL8A, ARMC1, ASCC3, ASF1A, ASGR2, ASH2L, ATF7IP2, ATP11B, ATP5MG, ATP6V0D1, ATP9A, ATXN10, AVPI1, B3GLCT, B4GALT5, BAG5, BBS9, BCKDHB, BCL2A1, BCL6, BCORL1, BEND7, BMX, BOLA3, BRIP1, BTF3, C11orf58, C1RL, C5AR1, CA4, CAAP1, CAMTA1, CAP1, CAPG, CAPN1, CARD6, CARNMT1, CASD1, CASP8AP2, CBL, CBLB, CCAR1, CCDC71L, CCDC88C, CCDC91, CCL5, CD177, CD44, CD53, CD55, CD82, CDC16, CDC7, CDHR1, CDK5RAP2, CEBPB, CEND1, CENPC, CEP104, CEP164, CEP43, CEP57, CEP57L1, CFAP276, CFAP97, CFDP1, CIRBP, CISD2, CKAP4, CKLF, CLASP2, CLEC2D, CLIP1, CMPK1, CNIH4, COG5, COG6, COPS2, COX20, CPD, CR1, CREBZF, CROT, CST7, CTF1, CTSD, CUL4A, CUL5, CUX1, CWF19L2, CXCL16, CYP1B1, CYP2R1, CYSTM1, DCK, DDAH2, DDHD1, DDHD2, DDX55, DDX6, DEK, DENND4A, DGAT2, DHCR7, DIS3L2, DISP1, DLG1, DMTF1, DNPEP, DOCK10, DOK3, DORIP1, DPF3, DRC2, DSC2, DST, DTWD1, DUSP1, DVL3, DYNC2I1, DYNLL1, DYSF, ECE1, EHD1, EID1, EIF2B5, ELFN1, ELP2, ELP4, ENAM, ENOPH1, EPB41L4A, ERCC4, ERCC8, ERGIC1, ERMARD, ESYT2, ETNK1, ETS2, EVL, EXOC4, EXOC6B, EXOG, EXOSC2, EXOSC4, EXOSC7, F5, FAHD1, FAM149A, FAM169A, FAM53C, FASLG, FCAR, FECH, FEM1C, FFAR3, FGR, FHIP1B, FLII, FLOT1, FLOT2, FOSL1, FPR1, FPR2, FRMD1, FUT7, G6PD, GALK2, GALNS, GALNT3, GCLC, GEMIN2, GLA, GLRX3, GMFG, GMPS, GNB2, GNPTAB, GPATCH2, GPR27, GPR84, GPSM3, GRAMD1A, GRB10, GTF3A, GUF1, GYG1, HAUS2, HCK, HDAC4, HEMGN, HIP1, HIPK2, HK3, HMBOX1, HNRNPA2B1, HNRNPH1, HP, HP1BP3, HRH2, HSD17B7, HSPA4, HUS1, IER3, IFNG, IFT74, IGF1R, IGF2R, IL17RA, IL18RAP, IL1R2, IMMP2L, IMPDH1, INSL3, IP6K1, IRAK2, IRAK3, ITGA4, ITGAM, ITGAX, ITLN1, ITPA, ITPRIP, KDM4C, KIAA0040, KIAA2013, KIF12, KIF3C, KL, KLF16, KLF7, KLHL2, KLK3, KLLN, KPNA5, KPNB1, KREMEN1, KREMEN2, KRIT1, L3HYPDH, L3MBTL1, LANCL1, LDLR, LENEP, LHFPL6, LILRB3, LIMK2, LIN37, LPAR6, LRFN1, LRG1, LRP10, LRP3, LRPAP1, LRRC4, LRRC46, LRRN1, LRTOMT, LSM14A, LSM8, LTB4R, LTO1, LUC7L3, LY6G6C, LYVE1, LZTFL1, MAEA, MAGEA11, MANSC1, MAP1A, MAP3K3, MAP3K7, MAPK8, MAPKAPK2, MCEMP1, MCOLN2, MCUB, MED10, MEGF9, MEIKIN, MERTK, MGA, MGAM, MGAM2, MICAL1, MIDN, MIGA1, MIIP, MINDY1, MIOS, MLLT1, MMP14, MMP25, MMP9, MON1B, MON2, MOSMO, MPHOSPH9, MRE11, MRFAP1, MRPL20, MRPL42, MRPS35, MRS2, MSH2, MSI2, MSL3, MSRB1, MTF1, MTMR4, MTMR9, MXD4, MYADM, MYBPC3, MYO5C, MYO9A, NAA20, NACA, NADK, NCBP2, NCLN, NDST2, NDUFA5, NDUFAF6, NDUFV3, NECAP1, NEK6, NEMF, NFYB, NKTR, NLRC4, NLRP12, NOL10, NOS1AP, NR2C1, NSUN2, NUDT13, NUMB, NUP35, NUP54, NVL, OARD1, OBI1, OLAH, OPA1, OPLAH, ORAI2, ORMDL3, OSBPL3, OSBPL7, OSCAR, OSGEP, OTOA, OTUD4, OXER1, P2RY13, PACRGL, PADI2, PARN, PCGF5, PCGF6, PCID2, PCMTD2, PCNT, PCYT1A, PDE6B, PECR, PFKFB3, PGAP3, PGD, PHACTR3, PHF6, PHLPP1, PIGM, PIK3AP1, PITHD1, PLEKHA1, PLIN3, PLIN4, PLXNC1, PMM2, PNPLA1, POLG2, POLR3C, POR, PPARG, PPIE, PPIL2, PPM1K, PPM1M, PPP1R18, PPP1R3D, PRCP, PRIM1, PRKCD, PRKCH, PRKCQ, PRKX, PRMT6, PRPSAP2, PRR29, PRR5L, PTGIR, PTPN4, PXK, PYGL, PYGM, PYHIN1, QPCT, QSOX1, RAB23, RAB5IF, RABAC1, RABGEF1, RABGGTB, RAD18, RAD54B, RAD54L2, RALGAPA2, RARA, RASSF2, RBL1, RBM12B, RBM41, RBM47, RBM8A, REPS2, RFX2, RFXAP, RHOBTB3, RIMKLB, RIN3, RIOX2, RNF115, RNF125, RNF145, RNF167, RNF224, ROPN1L, RORA, RPA1, RPE, RPIA, RPL12, RPL31, RPL35A, RPRD1A, RPS12, RPS25, RPS6KA1, RPS6KA5, RPS6KB1, RSRC1, RTP1, RUFY2, S100A12, S100P, S100Z, SAMD3, SAMD4B, SBDS, SCO1, SELL, SELPLG, SEMA4A, SEPTIN8, SERPINA1, SFMBT2, SH2D3C, SH3PXD2B, SHD, SHISA2, SHKBP1, SHPRH, SHQ1, SIGLEC9, SIPA1, SIPA1L2, SIRPA, SIRPD, SLC16A3, SLC22A17, SLC25A38, SLC25A44, SLC2A14, SLC2A3, SLC35A3, SLC38A6, SLC49A4, SLC4A11, SLC4A7, SLC51A, SLC60A2, SLC7A6OS, SLC9A1, SLCO3A1, SLCO4C1, SLFN12L, SMARCC1, SMYD4, SNCA, SND1, SNX4, SNX5, SNX8, SOCS3, SORCS2, SOX9, SPATC1, SPI1, SRF, SRFBP1, SRSF5, SRSF7, SSH1, SSH3, ST3GAL4, STAT4, STK40, STX17, STXBP2, SUGT1, SULT1B1, SVIL, SYT8, TAF15, TAF1B, TAMM41, TAS2R31, TBC1D14, TBC1D19, TBC1D2, TBC1D31, TBC1D32, TBC1D8, TCTN1, TDRD3, TDRD9, TENT5C, TEX10, TGDS, TGFA, TGFB2, TGFBR1, THADA, THOC1, TIMP2, TIMP3, TLR5, TLR8, TMEM120A, TMEM135, TMEM14C, TMEM158, TMEM169, TMEM184B, TMEM230, TMEM50B, TMUB2, TNFSF14, TOGARAM1, TOR1AIP2, TP53BP2, TP53I11, TRARG1, TREML2, TRIB1, TRIP6, TRMT11, TRMT13, TRMT61B, TRNT1, TRPM2, TRPM7, TSC22D3, TSC22D4, TSEN15, TSEN54, TTBK2, TTC21B, TTC39B, TTC39C, TTLL11, TTYH1, TUBGCP5, TUBGCP6, TUFM, TXNDC16, TXNDC2, UBA2, UBA52, UBE2G2, UBE2K, UBP1, UBQLN2, UBR4, UCP2, UFM1, UHMK1, UHRF2, ULK1, ULK4, UMAD1, UPB1, UQCRB, URI1, USP13, USP14, USP45, VCF1, VDR, VNN2, VPS36, VPS37B, VPS41, VPS50, VPS9D1, VXN, WDR43, WDR5B, WRAP53, WRN, WWOX, WWP2, XCR1, XNDC1N, XPO1, XPO4, YAE1, YARS2, YTHDC1, ZBTB25, ZBTB35, ZBTB7B, ZDHHC19, ZDHHC21, ZFAND1, ZFP3, ZFP36L1, ZFP62, ZMYM1, ZNF106, ZNF141, ZNF17, ZNF195, ZNF223, ZNF226, ZNF227, ZNF248, ZNF26, ZNF266, ZNF268, ZNF277, ZNF281, ZNF282, ZNF283, ZNF292, ZNF302, ZNF319, ZNF37A, ZNF418, ZNF420, ZNF431, ZNF441, ZNF460, ZNF467, ZNF507, ZNF543, ZNF548, ZNF558, ZNF568, ZNF571, ZNF577, ZNF608, ZNF621, ZNF708, ZNF718, ZNF780B, ZNF787, ZNF790, ZNF844, ZNF891, ZSWIM6
